Gene lists read by software from the paper's tables and supplementary files (Rummagene). Names were converted to human gene symbols, whatever the organism studied; row order is not kept.

Genes (14): UBC RPL13 B2M PGK1 TFRC RPL32 GAPDH HPRT1 ACTB TP53 TBP IPO8 RPLP0 GUSB
Column: 13277_2014_Article_2566.pdf-2-Gene_symbol

Genes (15): UBC PGK1 RPLP0 TFRC B2M GUSB ACTB TBP HPRT1 PPIA IPO8 RPL32 HMBS GAPDH RPL13
Column: 13277_2014_2566_MOESM3_ESM.docx-0-Gene_pair
Caption: to use at least two normalizers for gene expression analysis instead of one [5, **2**]  Ct coefficient of variation percentage values for each gene or genes’ pair in groups’ analyzes (DOCX 16 kb)

Paper: PMC4275580
